Gene lists read by software from the paper's tables and supplementary files (Rummagene). Names were converted to human gene symbols, whatever the organism studied; row order is not kept.

Genes (6): ITGAE CTLA4 CD4 CCR7 CD8A FAS
Column: ADHM-15-0.nxml-Table_1-Antibody_against

Paper: PMC12864575
